Gene lists read by software from the paper's tables and supplementary files (Rummagene). Names were converted to human gene symbols, whatever the organism studied; row order is not kept.

Genes (7): BEST1, FADS1, FADS2, FADS3, FEN1, FTH1, TMEM258
Column: mmc2.xlsx-S5_S-MultiXcan_Summary-Unnamed_1

Paper: PMC12172259
